Paper: PMC12216035
Gene lists read by software from the paper's tables and supplementary files (Rummagene). Names were converted to human gene symbols, whatever the organism studied; row order is not kept.

Column: 41598_2025_Article_6914.nxml-Table_3-Category
Genes (5): C2, C3, C4A, C5, C6
